Paper: PMC10353998 (part 18 of 25)
Gene lists read by software from the paper's tables and supplementary files (Rummagene). Names were converted to human gene symbols, whatever the organism studied; row order is not kept.

Column: 41467_2023_39965_MOESM12_ESM.xlsx-A5SS_WTvsR634Q-Unnamed_1
Caption: and exon skipping events 277 compared to 536, respectively, Supplementary Fig. 4g–i, Supplementary Data **9**  Supplementary Data 9
Genes (2201): ALDH18A1, PARP2, APRT, IVD, FOXN3, GMFB, NDUFB8, HEY1, SLC29A3, RFX5, EFCAB14, CUL7, VPS52, EIF3E, STX4, DCDC1, RPS24, RCAN3, ZNF302, IREB2, SORBS3, SLC43A2, ZSCAN26, ARFGAP2, CNOT8, CTNS, FBXO38, SDAD1, OPA1, ACADVL, TCEAL1, SZT2, MAN2A2, GMPPA, RABGGTB, DNAJC19, SLC12A4, CNBP, SIRT5, SUMO3, DDX5, CHMP1A, NDUFAF7, NAE1, SPAG16, PARP6, ZNF596, ALKBH6, EIF4A1, UBXN8, EIF5B, ITPA, CTSH, NXF1, MADD, TSEN15, CDK18, IPO4, FASTKD2, NBPF20, SDHC, HSF2BP, INTS8, HPS1, CYREN, CCDC66, MIGA2, NXPE3, NOLC1, AACS, HDAC10, CIBAR1, HEXD, DDX47, YIPF3, RABL6, EEF2K, NEBL, TADA2A, CLPTM1, MCM4, IFI35, FANCL, RSKR, TMEM208, PFKP, MRPL55, SLC11A2, ELP1, SKIL, DCAF11, IRF2, CD44, SLC44A2, TTI1, RPL3, POLR3G, POLD1, TTC21A, SLC41A3, ZNF765, TBCD, FIP1L1, FGFR1, ZNF235, HNRNPM, KCTD7, SH3GLB1, ZNF415, SCAF8, ADGRB2, TBCE, ATP2C1, ZNF202, CYB561, COA1, NRP1, ADCY7, AURKB, SSBP4, ACTG2, APEX1, RCHY1, SCN9A, TRAPPC6A, MGLL, TIMM50, DDX3X, C5orf22, CBLB, PCNX4, AKTIP, HDAC9, TSFM, ING4, ECHDC1, CPZ, ATP8B3, SAFB2, RMND5B, PTPN4, DNAJC16, ST3GAL4, ADAM19, CTNND1, DLST, RB1CC1, PARP9, PCMT1, FXYD5, PEX1, PLEKHH1, ST6GALNAC6, FGFR4, CYB5R5, MEF2B, SLC26A6, ZNF559, TMBIM6, SLX9, ELOVL1, NAA60, SPATA20, DBF4, XPO1, GOSR2, USP53, ERI2, AIFM1, ALG11, TMEM94, FIG4, NVL, RRBP1, SLC25A45, DOCK7, USP5, EEF1D, TMEM245, WWC2, RPAIN, SCARB2, SF3B1, NT5C2, HNRNPA1, KPNA2, PLSCR5, RPS2, PCYT1A, PSMD11, HSPB7, GAA, NABP1, PHACTR4, TPP2, TMCO6, PTGDS, WDR18, PRMT5, RDH11, SEPTIN4, LRRC28, HNRNPH3, NUP98, GPATCH2L, SNX17, EEF1A1, WDR74, FIGNL1, PPP2R2A, FAAP100, AP1S3, MRNIP, ADAMTS19, PIGT, AMPD2, NFE2L1, PUS7, ARHGDIA, MYO10, NCK1, CIT, SYNCRIP, GBF1, INO80B, DYNC1H1, DGLUCY, MFSD11, MCTS1, MRTFA, INPP5F, DNAAF3, NFAT5, APLF, NAPRT, NPM1, HSPB1, CHMP4A, APBA2, QARS1, ZNF528, PSME3IP1, PRMT1, AUP1, CEP162, MAP2K6, SH3YL1, STRADA, NOP56, SUN2, APLP2, SEC14L2, RDH13, FGFR2, MTERF1, BBS2, POP4, DNAJC7, TMEM9, SDCBP, RAI14, CDK11B, PRRC2C, GLOD4, SPG7, DDX19A, GSK3A, ATF7, PHRF1, CALD1, DMAP1, PABPC4, GPX3, NRP2, NUB1, HGS, MTMR14, BOC, BCLAF3, ZNF266, ZNF707, YBX3, AQR, C12orf57, TTF2, NRG4, ROGDI, FAM193A, TACC2, EPC1, CNKSR1, MYO15B, PRKAG1, MYCBP2, MGA, PTPDC1, NETO2, ADAMTS6, DVL1, TMBIM4, SNRNP70, SPEG, NHERF4, MSTO1, MAT2B, EFHC1, MFN2, ZNF37A, TMEM258, STARD10, NR1H4, GARNL3, ZNF195, DDX41, AP1G1, DNMT1, RAP1B, PIGG, EPN2, MARS1, PANK2, AP1G2, SETD2, FKBP5, SGO1, RHOC, MYO7A, RSRC2, PHF5A, AKR1B1, GCFC2, CDH1, REPS1, FBRSL1, ABHD17A, SALL4, P4HTM, RBM8A, FLOT2, NCOR1, HP1BP3, NUDT4, ATP6V1D, PPM1K, GSKIP, CPNE3, MAP3K13, KDM5C, RANBP3, DUS4L-BCAP29, NBPF9, RAB34, INPP4B, SIGMAR1, COBLL1, PSMC3IP, PLOD3, ADCY9, DDX56, ENTPD5, GYG1, SPATA18, DAG1, TANGO2, CSPG5, CA14, ZNF527, MEN1, GGA1, CEP164, LCA5, WDR31, INPP4A, UBE2D4, HSP90AA1, ZNF383, OTUD5, VAMP7, PNPT1, FARSA, NME3, ADAMTS18, MFAP4, RALGDS, POMT2, RPGR, CABYR, ULK3, LMAN2, APOC1, PCGF2, STK40, ZFYVE26, PAQR6, CENPC, NIT2, ERCC3, FZR1, STARD5, PFKM, UQCRH, INTS2, USP9X, DENND4A, ESRP1, ADAM11, ZNF484, HMBS, NSD1, KIFBP, ABHD3, HTRA2, PILRB, PTK2, BIRC2, UGGT1, TXNRD1, MAPK8IP3, LNPK, CEMIP, PSMA4, LARP1, RIT1, SEC14L1, VCL, FKBP2, MPI, DHRS12, GON4L, STAT2, CNOT12, TMED7, SERPINF2, TRAF4, SPINT1, ZNF160, CXXC1, OSGEP, KTN1, SMARCD3, MYO6, PLD2, DPAGT1, ZGPAT, HAUS1, ADGRG1, RPS19, NCKAP1, OGFOD3, CFTR, SETD5, KHDRBS1, CNTROB, ITCH, GRINA, TMEM170A, GPSM2, ZNF101, HSD17B7, NLN, ZNF827, KLHL24, PLD3, SS18, YY1AP1, BIVM, ZNF461, CEP295, NPEPPS, TTC19, BIRC5, ARFIP2, NPIPA1, MXRA8, ADGRV1, FTSJ3, RAB17, DAPK2, VMA12, ABCD4, NEK9, CNOT1, SLC12A7, OSBPL1A, ZMAT2, CCDC88B, PTGES3, ABR, TCF7L2, VAMP4, CLDND1, VPS29, PSME1, ACO1, POMT1, ZNF761, ZNF649, ZNF598, KNSTRN, PDPN, ATXN2L, EPB41L3, SPATA6L, ZNF180, PCSK6, DNHD1, KMT2A, ADPRM, CARF, TSC1, KMT2D, TRIM24, ANAPC5, NSD3, PABPC1, VCPKMT, LAMA1, HTR7, NECAP2, NEK3, TBC1D8, FERMT1, ZNF66, SUV39H2, CUL4A, RALGAPA1, FBXL12, ATXN2, UBE2T, BSDC1, MTARC1, CHD9, TINAGL1, CENPN, MYL4, TTLL1, MDK, DIMT1, SREBF1, RFC5, LONP1, LRSAM1, RCN1, EXOSC10, RINT1, JPT1, GRHPR, ROBO3, P4HA2, MUS81, ZNF552, MED15, CCDC88A, HPS5, RPS8, PIN1, ZMYND8, SLC4A7, RSL24D1, CTSC, POLE3, TP53I3, LANCL1, TCIRG1, NBPF26, CNN2, NCOA2, IDH3B, PACRGL, TIA1, C18orf54, PLSCR3, SRSF5, SLC37A4, RPUSD1, NDUFB10, REST, TMX1, TRH, PACS2, CDC42SE1, CCDC120, TSR1, RPS15A, CPT1C, TACC1, ACTB, HSPA9, LCORL, COPS5, HLA-A, GABPB1, KRAS, NEDD8, MINK1, NEIL2, ZCRB1, EWSR1, NBPF14, SMARCC2, CHTF18, LMBR1, YAP1, SNF8, USP48, DISC1, KPNA6, SRRM1, FBXL19, ARMH3, FAM111A, CEP95, PARPBP, CAST, SYNGR1, SELENOW, MKNK1, TRPC4, CALM2, MXI1, SVIL, FIBP, BRD8, TRAPPC4, EEF1B2, VRK3, ADGRL2, CCDC68, IRF3, AFG2B, TVP23C, RPL7L1, KRIT1, SSBP1, PRDX1, VARS1, MAP3K9, MDP1, TYW5, XPO5, AUTS2, SASH1, IMP4, DPH1, C8orf76, CLPX, TMF1, HEXA, NT5DC2, CACTIN, FAM185A, UROD, CAMK2D, CLSTN1, BTN2A2, MOB4, GOLGA3, PTGS1, EMC4, CNOT6, MGST1, MRPL43, KMT2C, HPS4, SLC67A2, PAFAH1B1, EOLA1, AARS1, LDB2, IDH3A, ATP6AP1, CNOT4, RMND1, RGS9, CLN6, U2AF2, ZNF79, AP4M1, ZNF695, ACAD9, USP21, TMEM175, PCM1, CES2, BACC1, TFG, ADH5, RPL15, RPS12, ETS2, ZNF276, CERS5, CACNA1H, CARD19, AGL, SRSF11, ZNF382, PCNT, FHIP1B, NHEJ1, BCAS3, BCORL1, PPT1, ARHGAP19, APEH, POLM, GNPDA1, H3-3B, WDR35, CAPN2, ATP13A4, TM2D2, PLEC, PDXDC1, HSD17B4, NUMA1, EXOG, WDR4, WDR91, PFN2, MPRIP, HIPK1, ARHGAP26, INTS1, IFTAP, INSIG2, STUB1, CERT1, PPP1R12A, COMMD4, CENPX, NAA10, WT1, MORN2, CDK11A, MIGA1, AMZ2, PLPPR2, GARS1, TPRKB, GET1, NAA38, MLH1, TOP6BL, RAD21, NPC2, ANXA5, SCN3B, RTN2, ATG4D, MAP3K4, ERMAP, GPRASP3, NDUFA10, KAT6A, LYN, AGBL5, POLL, HM13, CIRBP, WTAP, CAMK2G, USF1, MED22, MATCAP1, SLC7A7, DPP4, TAF6, UBE2N, DRP2, MYD88, NARF, MYL6B, DEDD, CTNNB1, GPR108, BIRC6, FASTKD4, RBCK1, NR1H3, TRMT11, EFTUD2, ANAPC15, ZNF34, FXYD6, VPS28, DAP3, TRMT6, POPDC3, ZMYM1, COPS6, DNAJC13, HSCB, PAXBP1, KIF2A, MARK2, ATP6AP2, FLACC1, GLA, ATPSCKMT, FBXW5, MRTFB, CDAN1, ZNF559-ZNF177, NFATC4, KIF22, PARL, EIF4G2, EXOSC1, PHGDH, MRPL2, BCL3, MRE11, NDUFB9, DPH2, TNNI1, ATP10B, PLK3, TMEM230, BACE2, SHF, AMT, KLC1, NADSYN1, PPP2R2D, ATG16L1, TOM1, ZNF33A, ARL16, CCHCR1, HNRNPA3, C9orf78, PRMT7, PHC1, NR3C2, BAX, ARPC1B, KLK13, PSMD13, PRDM10, TRMT10B, ABCC6, CTSL, PDZD4, TWNK, RABL2B, GNL3, RPL28, EIF4B, MIER1, ANXA2, BAZ2A, CLN8, WIPI1, SPACA6, COP1, SLIRP, TGFBR3, ZNF561, ATRIP, DDX55, THOC2, CPS1, ITGA3, IWS1, RIOK3, ZC3H14, DAPK1, ING5, NFS1, PTPN13, RBM39, USB1, CEP120, TNNI3, RNF220, PARP10, TMPRSS2, ERCC8, STAT6, DST, UBE2Z, GTF3C1, SAE1, ATP5PO, FBLIM1, SULT1A1, PLEKHH3, ATAD2B, UBE2K, SNRPN, RWDD3, IFT22, EOLA2, IRAK4, KIFC3, MAD2L2, KDM5B, ZNF280D, ALMS1, MAPRE3, BRAF, HSD17B12, MARF1, ABCB8, TLE3, SP100, UBE2V1, RFNG, CALCOCO1, ZNF606, ELP5, TDP1, ZSWIM8, TOP3A, ACAA2, CRELD1, MDH2, OPN3, YWHAE, BRF1, IL4I1, XBP1, HNF4A, PLCE1, CREB3L4, CCNQ, CDK5RAP2, KIT, CARS1, METTL23, MRRF, SDR39U1, BDH2, IFT80, PRRT2, MMP11, ATXN3, UBE4A, SMPD1, CEP131, STPG1, PLCB2, SYNE2, ZNF148, BRSK1, TAX1BP1, PPP4R3A, PTMA, PLCD4, TSC2, OSBPL2, ZFP90, SLC44A3, DHDDS, WBP1, ZNF410, MCMBP, PLEKHH2, ZNF621, COL16A1, MLF2, U2SURP, NBPF12, NUDT16L1, HMGA1, TMTC4, LZTR1, NT5C, STK25, ARHGAP27, EML6, APTX, TATDN1, RNF150, KBTBD2, TAF15, ITFG2, NAA16, RBMS2, EZH1, CDIP1, ZNF207, UMPS, HUS1, CBX1, ITPRID2, ARID4A, ZNF740, HARS2, SMARCE1, RBBP5, GOLGA1, CLIP4, WDR26, ILF2, RCC1, MCOLN3, NPL, MST1, MATR3, DLG4, CDK20, RPL30, ASPSCR1, THOP1, ADNP2, ATAD2, PYROXD2, ART5, GALE, CTIF, MYL7, COPB2, RNF25, MGME1, TAF1D, TMC4, PFDN5, STX16, CLMN, TMEM150A, ZWINT, PRPS2, EIF3F, AURKA, CCDC91, IMMP2L, CDV3, PIGH, CCNT2, EEF1AKMT2, RBM10, NCKIPSD, E2F4, MRPL21, ZNF135, MAGIX, BZW2, CASP12, PIGA, UIMC1, FAM149B1, YIF1B, PPIH, DPY30, TRIM6, FAM219A, IKBKB, SPATA6, NOSIP, PPIA, FCF1, TMEM106C, MAP3K12, RAPGEFL1, PAK4, EXOSC2, PGAP2, TENT4B, TMEM218, TMEM176A, PCNX1, NDUFS3, CYP2D7, SPRYD3, MAPKAP1, ADAMTS10, SLC25A22, ASAP3, TDRKH, ITGB1, FAM219B, FPGS, RAD9A, MAN1B1, NMRAL1, VCF2, NUBP2, COG4, UBE2J2, TTLL4, INTS10, EPB41, PAN2, ADAM17, GSTK1, FKBP10, KDM6A, NAB1, GNL3L, EPB42, MBD1, NUCB1, CLIP1, IMMP1L, TXNDC17, MRPL52, ZNF493, RLIG1, BPHL, SYTL2, TPCN1, WASHC4, TRAPPC2, COX7A2, TRIP12, CYTH2, PAIP1, YTHDF2, RBM5, HFM1, SLCO1A2, ENTPD4, AFF2, CCDC191, SEPTIN10, CS, B4GALT4, NUCB2, LIN54, DLGAP4, TGFB1, FANCI, SEMA5B, TLE1, KLHDC4, RASA4, CTSF, BABAM1, SIPA1L2, ZNF652, HNRNPH1, CASP3, CIAO3, MTO1, HNRNPC, EPB41L4A, CSPP1, RPP21, PLPBP, DPM1, PHC3, PELP1, RAB5IF, R3HDM4, CHD4, TM2D3, GART, ZNF232, PSEN1, CFAP410, POLR3H, ISYNA1, EOGT, SFSWAP, MFAP2, AMACR, LSS, LMO3, MYRF, MTERF4, CHMP2B, GOLGB1, MDM2, ERAL1, IKZF2, SS18L1, MFF, POGLUT1, SEC31A, BEAN1, TASP1, USP13, ESYT3, ALG1, ALG9, SNX11, ADGRG2, PTCD2, AMDHD2, HMGN1, SCN8A, CLCN6, NGLY1, ABRAXAS1, GORASP2, ATOSA, IL32, BCO2, S100A6, N4BP2L2, PCBP3, ATG4A, CALM3, SORBS1, FDXR, SSR3, ANK3, GATD1, DVL2, PPFIBP1, TRMT2B, RSRC1, POLD3, EIF2B5, ADISSP, CIC, CLK4, SH3BP2, PSMC6, CACNA1C, ZNF230, NTAQ1, RHOT2, NMD3, GMPR2, PMPCB, NDUFA13, FXYD7, CELF2, RNF170, ANAPC4, HNRNPA2B1, BLTP1, EIF4G1, TEAD2, PLXNB2, HECTD1, NEK7, NTAN1, ROBO1, PPP1R9A, TCF7, FAN1, C6orf136, ERAP2, PHLDB1, SMC6, SLTM, UBR3, UPF1, INTS14, CEP290, NAP1L1, ANO9, NCOA3, ELMO2, FAR1, ADAM9, ARMCX5-GPRASP2, AEBP1, RPS25, QTRT2, PPP1R7, RPL21, ODAD1, BRPF1, IRF9, BSCL2, TRPM7, TCTN1, NEURL4, PCMTD1, ZNF821, GPN3, ZNF846, SMARCA4, FAM91A1, FAM227A, ARHGAP22, THOC5, TFDP1, RAP1GDS1, DDX1, COX4I1, NADK, NTMT1, RNF185, GOSR1, NRSN2, DENND5A, KIZ, SETDB1, STT3A, SUGP1, ZHX3, MSANTD2, EDN3, MRPS2, AQP3, TCN2, PON2, LAMTOR4, ZNF384, IFI27L1, ISY1, SLC35A3, SEC23B, PKM, FBXO9, PGM3, PDCD6, ANGPT1, ZFAND1, EEF1AKMT3, CLASRP, RRAGB, RPS16, SUMF2, PHYHD1, GRHL1, METTL26, FNTA, IP6K2, JAK1, DMAC2, NCSTN, NDUFV1, MPP7, CARD8, NKAPD1, LARS1, HYOU1, BLOC1S6, SACM1L, FLNB, ANKHD1, EPS15L1, RBIS, NFRKB, HUWE1, MOV10, WHR1, TCF25, RPUSD4, USP37, DCTN2, IFT172, GNAS, MAP4K4, SSX2IP, SLMAP, MLF1, NAT9, FPGT, ABCA5, SKP2, NDRG2, TFRC, PMS1, IQCJ-SCHIP1, WDR45, FUZ, CHCHD7, SMARCA1, FLNA, HSPA12A, PHB2, POLI, GPR162, LIAS, HSPD1, GCNT2, ZDHHC4, MUC16, PHKG2, MID1, COPB1, TUBGCP4, MAEA, LRRC75B, RPL41, PITRM1, SLC50A1, ECI2, PPP1CC, RABGAP1L, NDUFV2, SEMA4G, GMPPB, LDB1, TBK1, SDHB, SHMT2, B3GALNT1, TPM1, COL2A1, COX7C, SMARCA2, CCDC82, ZSCAN5A, RPUSD3, G3BP1, AREL1, AHDC1, PODXL, DDR1, KATNB1, CDK16, MTF2, PIN4, CASP8, THOC7, PIH1D1, CPSF7, ATP5MG, UNC5D, EPSTI1, ZFPL1, LIG1, MVD, LIMCH1, PPP6R3, COPS7A, PVR, ARIH2, MLX, FBXO3, AIRIM, GPRASP1, PRKRA, EHMT2, E2F8, NEDD1, TMTC3, GADD45B, KIF21A, ZBED11, ZNF229, CABIN1, RPL6, CPNE1, GTF2B, KCTD18, TSEN34, CHD7, ZC3H11A, MORC2, EEF1G, TSPAN17, SRRT, IMMT, MRPL9, FXR2, HELZ, ENTR1, PDE4DIP, ST3GAL3, GSTCD, IGHMBP2, MICAL2, CEMIP2, SEMA3B, RIMS1, LCMT1, BTBD19, TNRC6C, USP54, PEX5, SERF2, ATG9A, MERTK, GPR107, POLR2G, HAUS5, PRKAR1A, PARN, OSBPL9, FAM171A2, NCDN, SEC11C, PPP1CA, MMS19, NME4, TNNT1, CPEB3, EXD3, TMEM161B, CHLSN, MCM8, RMP64, WDR46, ARMC10, PEA15, STK11IP, TAMALIN, RAD52, TRMT1, HAUS4, NAALAD2, TNS2, TARBP2, LIG3, SLC39A11, AKAP9, CHIC2, INIP, FRMD6, NOL3, MTAP, HMOX2, PDGFRB, UBE3A, GDAP1, METTL8, STAT3, HEMK1, RPL10A, OSGEPL1, ZNF664, CSNK2A1, RPS20, NELFE, LRRCC1, LETM2, ANKZF1, DHRS2, SNX15, SND1, KLHDC8B, LGMN, DRG2, THRB, MBD5, GUK1, BECN1, ZNF544, UBAP2L, PSMC3, CYBC1, SPIDR, TMEM134, CAPN10, ZC3HAV1, MTHFSD, CUL2, ZNF638, NLE1, BRCA1, SLC25A3, EIF3L, BRWD3, SRSF7, UTY, ANKRD12, TRERF1, ATP5MF, ABCA7, DTYMK, USP42, DNASE1, MTRF1L, PBX4, RAD51C, PDXK, ZIK1, SPECC1, BEND7, NPHP1, OS9, CLIP2, CLCN5, MALT1, ZBTB35, KDM2A, RPS3A, ELMOD3, EGFLAM, HOOK2, PTCH1, TAF1, CCNG1, PSMD4, DMKN, CDK10, RNF31, ZNF610, NDUFS8, CSNK1G2, AFTPH, UBE2I, DCX, NUP50, EXOSC9, CCDC14, SKP1, COMMD6, CAPN3, ACAA1, FASTK, DHFR2, NOL8, BICD1, SIDT2, NCBP3, ZCCHC17, TSN, SRSF1, CEP63, ERBB2, SAMD11, PNISR, CUTA, TGFBI, HTT, UBXN1, DDX46, LCOR, TCF4, CLTC, C19orf47, PLK4, SURF2, ASH1L, CDC25C, CHD2, OSBPL3, CEP170, U2AF1L4, POLE, IFI6, NIT1, PHOSPHO2, TUBGCP6, KANK2, SLC25A37, SPTAN1, WNK1, PPP2CB, SNX25, ADSL, SOX5, GANAB, NME7, CNOT6L, CUL4B, RPS6KA4, KREMEN1, ESPL1, ARPP21, IRF2BP2, STK36, CYLD, LTBP1, ANKRD42, WIPI2, PNPLA8, COPG1, KAT2A, RNASEK, GEMIN2, G3BP2, C2orf92, AP5S1, COPS3, UCHL1, LRP1, POLG, CCS, CINP, ZKSCAN8, NIPAL1, DEF8, TECPR1, LMF1, FMNL1, WDR73, AGPAT1, AKT2, AIF1L, ATP7B, ZNF112, ZNF692, CDK5RAP3, AKR1E2, KIAA0586, UNC45A, YIF1A, ARMCX4, PCBP4, MOCS2, R3HDM1, NMT1, SH3TC2, RAB3IP, ODF2, AFMID, KRABD4, MTRR, KHSRP, CTDSP2, ITPR1, FLOT1, NFE2L2, EIF2D, SNX14, ZMYM5, SOD2, WDR41, ASAH1, UBE3B, MECR, WNK3, ZZEF1, PCK2, NEK11, EPB41L2, ENSA, SELENBP1, BUD23, ANKRD13B, SPEF2, SNAPC5, SMPD4, USP32, SELENOF, POLR2E, SIRT6, WIPF2, CENATAC, BCL9, PQBP1, PPFIA2, RBMS1, NNT, TEX9, SLU7, PCID2, MAPKAPK5, SMG9, PARD3, LRCH3, TTC14, CASK, PBK, DLG1, EIF3G, DHPS, DIS3L2, RNF214, NFKBIL1, HMGN2, BCL2L11, IL6ST, YDJC, INTS11, THUMPD2, PHB1, PHC2, GSTZ1, MRPL24, PLRG1, KALRN, ATP11B, NDRG4, ACO2, LAMB1, HECTD3, XPOT, DAB2, IQCB1, RPS6KB2, WASHC5, ZNF418, PLCD1, ACSF3, BPTF, BOLA2-SMG1P6, H2AZ1, EIF3K, DPP3, CHD3, AMHR2, NOAZFP, DBNL, KAT6B, EFCAB13, CIZ1, SMARCD2, PTBP2, ELF3, OBSL1, DNAJC17, CHD1L, TIRAP, SESTD1, ETF1, ANK1, RPL17, POLG2, HECTD4, USP7, DECR2, RABL2A, DPH7, SORBS2, SOX6, PPP4C, RPL35A, SLC36A4, FECH, CLK3, SLC22A17, WWC1, ADAMTSL5, TBC1D7, BBX, GIT2, RPS3, BCL7A, IFT56, MYL3, BCAR1, PML, ASIC1, SSR2, SERHL2, DDX51, PSMA7, CLDN12, SLC35A2, LMNA, PUS7L, CAPN1, SLC38A9, SPIN3, HERPUD1, NONO, SEMA4B, POLR2F, MTX1, ARMCX2, ARL6IP4, ENPP2, YPEL5, ENO3, HDHD2, CFL2, ARL6IP1, HMCN1, HDAC6, MYO9A, HADH, ARHGAP11A, CENPT, RPLP0, SIRPA, DPP7, CEP104, PARP14, EIF3I, RNF187, MARK3, VEGFA, TMEM33, MID2, ZSCAN25, TOMM5, DNAH14, PUM1, ZNF696, ARHGEF5, THAP5, NIN, SCRIB, RWDD2B, RPL7A, ERC1, TRO, AFAP1L2, DHX29, PTCD3, NBPF3, MTMR2, CCDC159, NPIPB5, CD151, MAGI2, ZNF3, SIKE1, PECR, FBL, OCIAD1, CSAD, CES4A, USP8, TSLIG1, PTK2B, FAM169A, STK16, MBD4, CLN3, PEX19, CHEK2, PCDH18, ZNF879, MAU2, TRIT1, FAXDC2, SLC25A38, NT5C3B, PCCB, XRRA1, TRAPPC11, SH3D19, ABCG1, ATP5F1A, AKR1A1, IMPDH2, EXOC3, RABGGTA, RNF146, INPP5B, PTPA, INTS6L, CCDC7, COQ6, ROCK2, CEP78, RAPGEF2, SCAPER, CHD8, GSDMB, MAP3K3, BCR, MIB2, CNOT2, VEZT, TEK, CPEB2, TM7SF2, SLC8B1, SUPT7L, TMEM169, HYI, LRRC49, PTPRU, TOX4, COL27A1, ATG4C, POLR1B, TRAPPC14, CDKN1C, PLPP5, XPNPEP1, NDUFA5, LGI1, ATP13A2, PIGN, UBQLN1, RPL19, TSTD2, FAT1, MINDY2, HMG20A, MAPK12, BANP, CGRRF1, LARP7, RNPEP, C3, CEP41, MTA3, AAAS, IL17RC, HPS3, RABGAP1, MAPK10, LRBA, TRAPPC6B, SMC4, COL6A6, SUCLG1, CENPK, UFD1, ARIH1, MICALL1, BRWD1, AASS, MIA2, HMGN3, NME6, KIAA1191, NELFCD, NOB1, BCAP31, NOP16, CILK1, MAPK3, CENPH, TTC8, SNRPA, KRT7, COXFA4L2, NDRG1, ADAR, SEPTIN2, DMAC2L, STARD4, ACOX1, LAS1L, STK38L, ZNF30, POR, MTCH1, EZH2, NEMP1, GTF2A1L, JMJD8, RNF123, CLEC16A, PCDH7, ARHGEF40, RNF38, LMBR1L, MITF, TOP3B, NRM, ZDHHC13, POLR2J3, ZNF711, SH3RF2, ZNF35, NUDT12, PROSER3, SSH3, CD46, PNPLA6, UPP1, ALDH7A1, RAD51AP1, RPSA, PTPRZ1, UFM1, P4HB, DMPK, KDM5D, POLR1C, ASCC2, LETMD1, TMEM68, EHMT1, PHYH, DOC2A, MRPS11, SH2B1, SMG7, ACTL6A, STARD3, SCFD1, GGA2, NFIB, THBS3, AKAP8L, GTF2H2C, DNAJC27, CNDP2, ALG13, ATP7A, HSD11B1L, SHPRH, PRP4K, MYO19, DCTD, KIAA0319L, GPRC5C, MYL6, NDUFS2, MED12, PPIE, GBP3, ZMYM2, TTLL3, TM6SF1, GAPVD1, DCUN1D4, IQCC, RBM3, CPT2, PLAGL1, TXNDC9, FBXO44, RACK1, MTHFD2, FBXL2, NDUFS1, PRKCSH, ADARB1, BZW1, LGALS3BP, SH3BP1, UFSP2, SMARCB1, ZMYM3, NPRL2, MOSPD1, ADAM10, POP5, ANXA4, SGCE, AGER, SGTA, TSPAN4, COMMD2, CYB561D2, PRPF40A, MRPL28, PTK7, TTC31, LCLAT1, NFATC1, GPI, CSTF1, TRRAP, PSMD6, EPS8L2, PLEKHB2, TNNT2, CAB39, RAB15, HDLBP, IDUA, WBP2, PARP1, UBE2H, MAP4, SUOX, OGFOD1, CMTR1, TVP23B, OTULIN, GAPDH, WDR83, GALT, NR3C1, OBSCN, SF1, POFUT2, EFR3A, GTF3C4, SCRN2, SLC4A9, ILKAP, FCGRT, EMC1, DUS1L, CCDC57, ZNF669, CLINT1, MGAT4B, CWC25, CPSF3, ZNF641, WDR19, ZNF292, EYA4, SLC25A19, YJU2B, NACA, FAHD2A, CCNDBP1, ABCF3, BTAF1, RPL13A, SAAL1, MICAL1, CBFB, RSRP1, HDAC7, ADD1, LDAH, BAIAP2, PTBP3, CCNL1, NCOR2, FKTN, GMIP, TCF3, METTL4, DENND4C, POMGNT1, TBL2, BLTP2, SPATA7, NSUN4, PLD5, CLEC2D, GEMIN8, IFT81, DEPDC5, CHID1, INTS7, GPS1, ERBIN, GDNF, MRPL11, RREB1, WDR90, IMPA2, CYTH3
